Paper: PMC9574492 (part 2 of 7)
Gene lists read by software from the paper's tables and supplementary files (Rummagene). Names were converted to human gene symbols, whatever the organism studied; row order is not kept.

Column: CTM2-12-e1084-s002.xlsx-Sheet1-Unnamed_62
Caption: obtained using a Keyence BZ‐X700 microscope (Keyence, Osaka, Japan). For antibody information, see Table **S1**  Supporting Information  Click here for additional data file
Genes (25): ACTB, ARMC9, CARTPT, CCND3, CKS2, COL4A5, CYB561, DEPDC1B, DUSP9, FFAR2, HMGA1, KRT81, LARS1, LRRC4, LTF, MGST1, PDCD10, PPP1R1B, PRKAG2, SAMSN1, SLAMF1, SLC4A4, TAF4B, TSTD1, ZEB2

Column: CTM2-12-e1084-s002.xlsx-Sheet1-Unnamed_63
Caption: obtained using a Keyence BZ‐X700 microscope (Keyence, Osaka, Japan). For antibody information, see Table **S1**  Supporting Information  Click here for additional data file
Genes (25): ADAMTSL3, ANKMY2, AREG, ARMCX3, BNIP3, BST2, C1orf21, CBLB, CBLL1, COL4A1, DDIAS, DNPH1, EEF1B2, FOS, INSYN2B, ISOC1, KLHDC7A, MPZL2, NAV1, RGCC, RPS28, RSL1D1, SEMA7A, SYTL2, TSPO

Column: CTM2-12-e1084-s002.xlsx-Sheet1-Unnamed_64
Caption: obtained using a Keyence BZ‐X700 microscope (Keyence, Osaka, Japan). For antibody information, see Table **S1**  Supporting Information  Click here for additional data file
Genes (25): ARRDC1, B3GNT7, CBX6, CES4A, CHN2, CTPS1, DUSP7, EDN1, FAM3C, GABRP, HMGN5, KRT17, NBPF11, NCOA4, NCOA7, OPRD1, PDIA6, PDZK1IP1, PLA2G7, RGS2, RPL35, STX16, TSPAN8, UBA52, UCP2

Column: CTM2-12-e1084-s002.xlsx-Sheet1-Unnamed_65
Caption: obtained using a Keyence BZ‐X700 microscope (Keyence, Osaka, Japan). For antibody information, see Table **S1**  Supporting Information  Click here for additional data file
Genes (24): ARSD, BAZ2B, CCNF, EIF4A1, FARSA, FGR, GLB1L3, GOLGB1, HERC6, HMGN1, IL9, KYAT1, MTSS1, NACA, PARK7, PLAUR, PLTP, PSCA, SDC2, SYNE2, TARP, TSPAN7, TTLL12, TXNDC17

Column: CTM2-12-e1084-s002.xlsx-Sheet1-Unnamed_66
Caption: obtained using a Keyence BZ‐X700 microscope (Keyence, Osaka, Japan). For antibody information, see Table **S1**  Supporting Information  Click here for additional data file
Genes (25): ASAP1, BBLN, C2CD4C, CCDC68, CD74, CRTC3, DUSP4, DYNLL1, EIF2AK2, FN1, HSPE1, IKZF3, IL11RA, LAYN, MYOM2, NFKBIZ, RAB27A, SERPINB1, SERPINB13, SLC35A4, SP8, SPAG1, TGFBR3, TSPAN33, WNK4

Column: CTM2-12-e1084-s002.xlsx-Sheet1-Unnamed_67
Caption: obtained using a Keyence BZ‐X700 microscope (Keyence, Osaka, Japan). For antibody information, see Table **S1**  Supporting Information  Click here for additional data file
Genes (25): ARG2, ASPA, BEX1, CCDC74A, CYBA, DNAJB1, DPYS, FCGR3B, H4C3, ITGB7, NBDY, POM121, PRDM1, RNASE1, RNF224, RTP4, SETBP1, SH2D4A, SLC14A1, SNRPB, SPC24, SRGAP3, TSPAN12, WIF1, ZBED2

Column: CTM2-12-e1084-s002.xlsx-Sheet1-Unnamed_68
Caption: obtained using a Keyence BZ‐X700 microscope (Keyence, Osaka, Japan). For antibody information, see Table **S1**  Supporting Information  Click here for additional data file
Genes (22): ACSF2, APOL2, ASPH, ASTE1, BEX2, CCDC74B, CD52, COLGALT2, COMMD6, HCAR2, HLA-DQA1, IL36G, KLRD1, PDE1C, PIK3R5, PLIN3, POU5F1, RPL10A, SCML4, STEAP4, TSN, YRDC

Column: CTM2-12-e1084-s002.xlsx-Sheet1-Unnamed_69
Caption: obtained using a Keyence BZ‐X700 microscope (Keyence, Osaka, Japan). For antibody information, see Table **S1**  Supporting Information  Click here for additional data file
Genes (21): ATF1, ATXN7L1, BTG3, CAT, CCND1, CDK6, CTSC, EEF1A2, FABP3, KIR2DL4, LPP, LRP4, OCIAD2, PDK4, RPS2, ST3GAL1, ST8SIA4, SYNGR2, SYTL1, TSC22D4, TUB

Column: CTM2-12-e1084-s002.xlsx-Sheet1-Unnamed_70
Caption: obtained using a Keyence BZ‐X700 microscope (Keyence, Osaka, Japan). For antibody information, see Table **S1**  Supporting Information  Click here for additional data file
Genes (23): ATG16L1, ATP10B, CD177, CEP89, CFD, CLDN7, CLGN, E2F7, FKBP1B, HLA-E, IER3, KLRF1, NOP53, PINK1, PLSCR1, PMAIP1, PMEPA1, RAB27A, SHISA6, SNCA, SP110, TRAP1, TRPS1

Column: CTM2-12-e1084-s002.xlsx-Sheet1-Unnamed_71
Caption: obtained using a Keyence BZ‐X700 microscope (Keyence, Osaka, Japan). For antibody information, see Table **S1**  Supporting Information  Click here for additional data file
Genes (24): ADGRG1, ATG4B, AZGP1, CD37, CD82, CXCL17, DEFB103B, EIF4A2, ETNK2, FGFR3, HCAR2, LPL, NCOA7, NUCB2, PDCD4, PHLDA1, PLEK, PSMC3, RPL22L1, RPL32, SLC45A1, TAFA2, TIMM8A, TRPM4

Column: CTM2-12-e1084-s002.xlsx-Sheet1-Unnamed_72
Caption: obtained using a Keyence BZ‐X700 microscope (Keyence, Osaka, Japan). For antibody information, see Table **S1**  Supporting Information  Click here for additional data file
Genes (20): AMD1, ASS1, ATP11A, CD27, CD5, DEFB103A, G0S2, GALM, HNRNPA1, MUC4, PLK1, PRSS23, RAB13, RFLNB, SYT7, TAGLN2, TMEM204, TRMT1L, VEGFA, WEE1

Column: CTM2-12-e1084-s002.xlsx-Sheet1-Unnamed_73
Caption: obtained using a Keyence BZ‐X700 microscope (Keyence, Osaka, Japan). For antibody information, see Table **S1**  Supporting Information  Click here for additional data file
Genes (20): ATP1B2, CCDC3, CCND1, CD82, CDC14B, CDHR5, EMP1, FABP5, FRMD6, GALK1, KCNK5, KIAA1549L, MDN1, NIPAL3, PPP1R9A, RPS11, SDC1, SERPINB5, TGFBR3, TRIP6

Column: CTM2-12-e1084-s002.xlsx-Sheet1-Unnamed_74
Caption: obtained using a Keyence BZ‐X700 microscope (Keyence, Osaka, Japan). For antibody information, see Table **S1**  Supporting Information  Click here for additional data file
Genes (18): ATP2C1, BTG3, CD177, CEP89, CES1, DSCC1, ESYT1, GHRL, GSDMC, ITM2A, PCDH7, PDK1, RPL7, RPS29, TIMP3, TRIP12, TSPAN32, UBE2L6

Column: CTM2-12-e1084-s002.xlsx-Sheet1-Unnamed_75
Caption: obtained using a Keyence BZ‐X700 microscope (Keyence, Osaka, Japan). For antibody information, see Table **S1**  Supporting Information  Click here for additional data file
Genes (20): ADAMTSL1, ARHGAP25, ASPH, ATF3, ATP6AP1, CCDC74A, CFI, CHI3L1, CREB3L1, GSDMC, INS-IGF2, MYO7A, NUDC, PATL2, PPP3CA, RGS2, S100A2, TRIM56, UQCRB, UXT

Column: CTM2-12-e1084-s002.xlsx-Sheet1-Unnamed_76
Caption: obtained using a Keyence BZ‐X700 microscope (Keyence, Osaka, Japan). For antibody information, see Table **S1**  Supporting Information  Click here for additional data file
Genes (20): ADGRL4, ATP6V0B, BTG2, CHCHD7, CLU, CSDC2, CTSS, HK1, ITGAM, JAM3, MT2A, NME4, PLPP5, PRDX3, RIMS2, S100A16, SDR39U1, SURF4, TRIM25, ZMYM3

Column: CTM2-12-e1084-s002.xlsx-Sheet1-Unnamed_77
Caption: obtained using a Keyence BZ‐X700 microscope (Keyence, Osaka, Japan). For antibody information, see Table **S1**  Supporting Information  Click here for additional data file
Genes (20): ALKAL2, ATP6V1C2, CACNA1H, CCL2, CHI3L2, DDIT4, FGR, GALNT2, GFPT2, GTF3A, MACROH2A1, MYCT1, ODF2L, PFDN5, PPP1R15A, RPS3, SF3A2, SPATA31G1, TPD52, TRIM24

Column: CTM2-12-e1084-s002.xlsx-Sheet1-Unnamed_78
Caption: obtained using a Keyence BZ‐X700 microscope (Keyence, Osaka, Japan). For antibody information, see Table **S1**  Supporting Information  Click here for additional data file
Genes (19): ANXA1, ATPAF2, CCL7, CHMP7, CKLF-CMTM1, COX7A2, DKK3, EPHX1, IGFBP2, IL17REL, IVNS1ABP, LIG4, MT-ATP8, PLEKHG3, RPL38, STMN1, TNFAIP2, TRIM2, TUBA1B

Column: CTM2-12-e1084-s002.xlsx-Sheet1-Unnamed_79
Caption: obtained using a Keyence BZ‐X700 microscope (Keyence, Osaka, Japan). For antibody information, see Table **S1**  Supporting Information  Click here for additional data file
Genes (19): ATRNL1, CCL18, CDK2AP2, CLEC3A, CSMD2, DSE, ETS2, GSTM3, KRT13, LIMK2, LYPD2, NELFCD, RAP1GAP2, RASEF, RPN2, SYTL2, TLE5, TMEM63C, TRAK1

Column: CTM2-12-e1084-s002.xlsx-Sheet1-Unnamed_80
Caption: obtained using a Keyence BZ‐X700 microscope (Keyence, Osaka, Japan). For antibody information, see Table **S1**  Supporting Information  Click here for additional data file
Genes (19): ATXN3, CLIP2, CUL9, DNAJC3, DTNA, GPR25, HNRNPF, KISS1, MMP9, NEK2, NPIPB15, RPL10, RRAS, S100A13, TCF21, TRAF4, TRIM29, VCAM1, VCL

Column: CTM2-12-e1084-s002.xlsx-Sheet1-Unnamed_81
Caption: obtained using a Keyence BZ‐X700 microscope (Keyence, Osaka, Japan). For antibody information, see Table **S1**  Supporting Information  Click here for additional data file
Genes (18): AUH, CEACAM21, CLU, CMTM3, CREG1, FCGR3A, KISS1, MARVELD1, MMP7, NDFIP2, PITPNM2, SCARA3, SEC61G, SNAP47, TIMM29, TNFSF10, TPTEP2-CSNK1E, YBX3

Column: CTM2-12-e1084-s002.xlsx-Sheet1-Unnamed_82
Caption: obtained using a Keyence BZ‐X700 microscope (Keyence, Osaka, Japan). For antibody information, see Table **S1**  Supporting Information  Click here for additional data file
Genes (19): ADRB2, ARFGAP3, ATP6V1D, AXIN2, CDC42BPB, CDHR1, COL14A1, GSDMC, IFI35, KCNG1, LAPTM4B, MEIS2, PSMB3, RPS23, STMN3, TCIM, TMEM234, TMSB15A, TP53BP2

Column: CTM2-12-e1084-s002.xlsx-Sheet1-Unnamed_83
Caption: obtained using a Keyence BZ‐X700 microscope (Keyence, Osaka, Japan). For antibody information, see Table **S1**  Supporting Information  Click here for additional data file
Genes (19): AZGP1, BIN2, COQ2, DSEL, GSTA5, HLA-DRB1, ISG15, MCRS1, NOX1, NT5E, RAB38, RCAN3, SARDH, SCNN1G, SSRP1, TOP2B, TPT1, UGT1A9, VMP1

Column: CTM2-12-e1084-s002.xlsx-Sheet1-Unnamed_84
Caption: obtained using a Keyence BZ‐X700 microscope (Keyence, Osaka, Japan). For antibody information, see Table **S1**  Supporting Information  Click here for additional data file
Genes (16): B3GALT4, CA6, CLDN11, COQ9, GATM, HLA-DRB5, MT-CO1, NOSTRIN, NOTCH4, PLAAT3, RPL36AL, RPL41, S1PR5, SEMA4B, SGK1, TONSL

Column: CTM2-12-e1084-s002.xlsx-Sheet1-Unnamed_85
Caption: obtained using a Keyence BZ‐X700 microscope (Keyence, Osaka, Japan). For antibody information, see Table **S1**  Supporting Information  Click here for additional data file
Genes (15): ANAPC13, B4GALT3, C19orf33, CD7, CKS2, COLEC12, CORO1A, CSTA, HNRNPM, MT-ND1, PZP, SDC4, TCIM, TOM1L1, WBP11

Column: CTM2-12-e1084-s002.xlsx-Sheet1-Unnamed_86
Caption: obtained using a Keyence BZ‐X700 microscope (Keyence, Osaka, Japan). For antibody information, see Table **S1**  Supporting Information  Click here for additional data file
Genes (16): ACTB, ANO1, BAIAP2, CSF2RB, LDHB, RAD54L, RPL13, SERPINB1, SH3BP5, SNRPB, SPOCK1, TESC, TK1, TNIP3, TNS3, UQCRH

Column: CTM2-12-e1084-s002.xlsx-Sheet1-Unnamed_87
Caption: obtained using a Keyence BZ‐X700 microscope (Keyence, Osaka, Japan). For antibody information, see Table **S1**  Supporting Information  Click here for additional data file
Genes (17): BAIAP2L2, CACTIN, CCDC8, CD7, CSF3R, PAG1, PLIN2, PLLP, PUF60, RPL37A, SIDT1, SLC25A29, SLC25A45, SSR4, TNRC18, TUT7, UCN2

Column: CTM2-12-e1084-s002.xlsx-Sheet1-Unnamed_88
Caption: obtained using a Keyence BZ‐X700 microscope (Keyence, Osaka, Japan). For antibody information, see Table **S1**  Supporting Information  Click here for additional data file
Genes (18): ATP5PD, BAIAP3, CASQ1, CD47, CD96, CENPA, CNOT12, CXCR5, DUSP5, FYB1, H3-3A, ITGB4, LRRC31, PLPP2, PSMD4, RUVBL1, SCARF2, SCD

Column: CTM2-12-e1084-s002.xlsx-Sheet1-Unnamed_89
Caption: obtained using a Keyence BZ‐X700 microscope (Keyence, Osaka, Japan). For antibody information, see Table **S1**  Supporting Information  Click here for additional data file
Genes (18): ACAT2, ATP6V1C2, BCAP29, CASQ2, CYGB, DSCAML1, KLRG1, MSRB3, NACA, NPAT, PLA2G2F, RGCC, SEC61B, SPTSSA, STK17A, TNFRSF1B, TNK1, TRIR

Column: CTM2-12-e1084-s002.xlsx-Sheet1-Unnamed_90
Caption: obtained using a Keyence BZ‐X700 microscope (Keyence, Osaka, Japan). For antibody information, see Table **S1**  Supporting Information  Click here for additional data file
Genes (17): ASCC3, ATP1B3, BCDIN3D, CDT1, CYP2U1, ERRFI1, HNRNPM, IFI6, LCP1, PARD6G, PPP1R10, PSMD8, RABAC1, SHROOM3, TNFRSF21, TRAPPC6A, UGT1A1

Column: CTM2-12-e1084-s002.xlsx-Sheet1-Unnamed_91
Caption: obtained using a Keyence BZ‐X700 microscope (Keyence, Osaka, Japan). For antibody information, see Table **S1**  Supporting Information  Click here for additional data file
Genes (16): BCL9L, CDHR1, CLIC3, COX6C, CYP3A5, ERGIC1, FMO5, HCAR2, LYPD3, NAA16, NPC2, PSAP, RAP2B, RPS12, SLC25A18, TNFAIP8

Column: CTM2-12-e1084-s002.xlsx-Sheet1-Unnamed_92
Caption: obtained using a Keyence BZ‐X700 microscope (Keyence, Osaka, Japan). For antibody information, see Table **S1**  Supporting Information  Click here for additional data file
Genes (17): A2M, ARMC12, BICC1, CSNK1G2, CYP4F2, DEFB1, FUT8, GJB5, LUC7L3, MAST4, OLFML2A, PFKP, RPS14, SLC2A12, SMAD9, STMP1, TMOD3

Column: CTM2-12-e1084-s002.xlsx-Sheet1-Unnamed_93
Caption: obtained using a Keyence BZ‐X700 microscope (Keyence, Osaka, Japan). For antibody information, see Table **S1**  Supporting Information  Click here for additional data file
Genes (16): ABHD18, ABHD2, ACKR3, ATP1B1, BMP5, BMPR1B, CTSB, CYP51A1, DHCR24, EREG, FGFBP2, H3-4, ID3, PSIP1, TMEM98, UBE2L6

Column: CTM2-12-e1084-s002.xlsx-Sheet1-Unnamed_94
Caption: obtained using a Keyence BZ‐X700 microscope (Keyence, Osaka, Japan). For antibody information, see Table **S1**  Supporting Information  Click here for additional data file
Genes (16): ADM, ATP6V1C2, BMPR1B, CYP2S1, DCHS1, DMD, GAREM2, HEXB, LMAN1, OGDHL, PPP1R2, RIMS1, RPS15A, SLC44A2, SRI, TMEM79

Column: CTM2-12-e1084-s002.xlsx-Sheet1-Unnamed_95
Caption: obtained using a Keyence BZ‐X700 microscope (Keyence, Osaka, Japan). For antibody information, see Table **S1**  Supporting Information  Click here for additional data file
Genes (14): BNIP3, CLIC1, CX3CR1, DNAJB1, ELAPOR1, HOXC9, JRK, MMP7, PGD, RAB38, RPL30, S100A11, SERPINB5, TMEM64

Column: CTM2-12-e1084-s002.xlsx-Sheet1-Unnamed_96
Caption: obtained using a Keyence BZ‐X700 microscope (Keyence, Osaka, Japan). For antibody information, see Table **S1**  Supporting Information  Click here for additional data file
Genes (15): BOC, CPE, DNALI1, EMP3, FOXI2, GLG1, HNRNPD, KLRG2, LIMA1, MGP, MX1, SLC16A9, SOD2, TMEM63A, ZNF761

Column: CTM2-12-e1084-s002.xlsx-Sheet1-Unnamed_97
Caption: obtained using a Keyence BZ‐X700 microscope (Keyence, Osaka, Japan). For antibody information, see Table **S1**  Supporting Information  Click here for additional data file
Genes (16): ARHGAP9, BAG1, BSDC1, CEP55, CYTH1, DDIT4, DNER, GOLM1, HCAR2, IL1A, LAMC1, PRR15L, RPS3A, SNURF, TMEM204, TMEM50A

Column: CTM2-12-e1084-s002.xlsx-Sheet1-Unnamed_98
Caption: obtained using a Keyence BZ‐X700 microscope (Keyence, Osaka, Japan). For antibody information, see Table **S1**  Supporting Information  Click here for additional data file
Genes (16): AKR1C2, ARK2C, BTBD19, C9orf152, CNTNAP3B, CTSB, CYBA, DNMT1, GALNT7, MLXIP, MMP28, MPZ, RASA3, TMEM40, YARS1, ZFP36L1

Column: CTM2-12-e1084-s002.xlsx-Sheet1-Unnamed_99
Caption: obtained using a Keyence BZ‐X700 microscope (Keyence, Osaka, Japan). For antibody information, see Table **S1**  Supporting Information  Click here for additional data file
Genes (15): ABLIM1, BTBD9, CDC50B, CNDP2, CTBS, DOK3, FHL1, KIRREL1, KLF2, KRT81, PLEKHG7, RNLS, RPL9, SDC4, TMEM63A

Column: CTM2-12-e1084-s002.xlsx-Sheet1-Unnamed_100
Caption: obtained using a Keyence BZ‐X700 microscope (Keyence, Osaka, Japan). For antibody information, see Table **S1**  Supporting Information  Click here for additional data file
Genes (12): CALCRL, CLVS2, E2F1, GALE, HNMT, HS6ST3, IER2, NT5DC3, PGK1, PXN, TMEM176B, VSIR

Column: CTM2-12-e1084-s002.xlsx-Sheet1-Unnamed_101
Caption: obtained using a Keyence BZ‐X700 microscope (Keyence, Osaka, Japan). For antibody information, see Table **S1**  Supporting Information  Click here for additional data file
Genes (16): ADD3, ADI1, APOBEC3F, C10orf95, COL25A1, CTSH, EDIL3, GDAP1, HLA-A, LIMA1, MERTK, MMP13, RPL7A, S1PR5, SPTBN1, TMEM176A

Column: CTM2-12-e1084-s002.xlsx-Sheet1-Unnamed_102
Caption: obtained using a Keyence BZ‐X700 microscope (Keyence, Osaka, Japan). For antibody information, see Table **S1**  Supporting Information  Click here for additional data file
Genes (16): ANKRD29, EHD3, ESYT2, GLUL, MPC2, NRG1, P2RY2, PLAC8, PTPN6, SLC35F3, SLC7A8, SRRM4, TMEM139, TNFRSF21, TUBA1B, ZFTA

Column: CTM2-12-e1084-s002.xlsx-Sheet1-Unnamed_103
Caption: obtained using a Keyence BZ‐X700 microscope (Keyence, Osaka, Japan). For antibody information, see Table **S1**  Supporting Information  Click here for additional data file
Genes (16): BLOC1S6, BTG2, CEBPD, E2F8, EEF1B2, EMC8, ERG28, FIBP, H2AZ1, IGFBP6, LCP1, PAK1IP1, PIK3C2G, S1PR1, SRSF5, TMEM123

Column: CTM2-12-e1084-s002.xlsx-Sheet1-Unnamed_104
Caption: obtained using a Keyence BZ‐X700 microscope (Keyence, Osaka, Japan). For antibody information, see Table **S1**  Supporting Information  Click here for additional data file
Genes (14): ALDH6A1, CDK5R2, CTPS1, ENPEP, HID1, HNRNPH2, MKRN1, MPZL2, PITX1, PSG5, RIOX1, SERPINB2, TMEM106C, UBA52

Column: CTM2-12-e1084-s002.xlsx-Sheet1-Unnamed_105
Caption: obtained using a Keyence BZ‐X700 microscope (Keyence, Osaka, Japan). For antibody information, see Table **S1**  Supporting Information  Click here for additional data file
Genes (14): ATP2A3, BMP7, CYP4B1, ENPP6, GATA3, HSPA1B, IFNA1, IGFBP2, MB, PTTG1, RBM47, RUSF1, SCAMP5, TMC4

Column: CTM2-12-e1084-s002.xlsx-Sheet1-Unnamed_106
Caption: obtained using a Keyence BZ‐X700 microscope (Keyence, Osaka, Japan). For antibody information, see Table **S1**  Supporting Information  Click here for additional data file
Genes (13): ADGRL1, C17orf100, CCL28, DPYSL2, EPB41L4B, FTL, LY6D, PRSS22, RAP2B, RPL24, SMC4, SSTR2, TMBIM1

Column: CTM2-12-e1084-s002.xlsx-Sheet1-Unnamed_107
Caption: obtained using a Keyence BZ‐X700 microscope (Keyence, Osaka, Japan). For antibody information, see Table **S1**  Supporting Information  Click here for additional data file
Genes (14): C1orf210, CLDN7, DNMT3A, EFEMP1, EPHA5, LAMB3, LAYN, MGST1, MTERF4, RPL19, SMARCA4, SRSF9, TM2D3, TSPAN15

Column: CTM2-12-e1084-s002.xlsx-Sheet1-Unnamed_108
Caption: obtained using a Keyence BZ‐X700 microscope (Keyence, Osaka, Japan). For antibody information, see Table **S1**  Supporting Information  Click here for additional data file
Genes (14): ANXA2, ARHGAP40, CHL1, DNAJB13, ERI2, HEG1, LY6E, ODR4, PRKCA, RPS18, SDCBP, TLE3, UBE2A, UGT1A4

Column: CTM2-12-e1084-s002.xlsx-Sheet1-Unnamed_109
Caption: obtained using a Keyence BZ‐X700 microscope (Keyence, Osaka, Japan). For antibody information, see Table **S1**  Supporting Information  Click here for additional data file
Genes (15): C1orf56, CARD10, EIF4A3, ERO1B, FAT2, GADD45B, KLK1, LDHA, LSAMP, MAGI2, POLRMT, PTPRK, RPS2, TLCD3A, TWIST2

Column: CTM2-12-e1084-s002.xlsx-Sheet1-Unnamed_110
Caption: obtained using a Keyence BZ‐X700 microscope (Keyence, Osaka, Japan). For antibody information, see Table **S1**  Supporting Information  Click here for additional data file
Genes (13): ATF3, C1QL1, DDIT4, ESPN, HGD, LMNA, S1PR2, SH3BP1, SNAP47, STEAP1, SURF4, TLCD1, ULBP1

Column: CTM2-12-e1084-s002.xlsx-Sheet1-Unnamed_111
Caption: obtained using a Keyence BZ‐X700 microscope (Keyence, Osaka, Japan). For antibody information, see Table **S1**  Supporting Information  Click here for additional data file
Genes (14): ACE, C1QTNF7, CD55, CSTA, EVC, GPI, HJURP, KCTD8, KRT8, MCL1, STOM, TJP3, UTRN, ZNF223

Column: CTM2-12-e1084-s002.xlsx-Sheet1-Unnamed_112
Caption: obtained using a Keyence BZ‐X700 microscope (Keyence, Osaka, Japan). For antibody information, see Table **S1**  Supporting Information  Click here for additional data file
Genes (14): CD82, CDK2AP2, CFAP298, CHAF1B, CREB3L4, EVI2B, FAAP24, GSDME, MAT1A, MCMDC2, RPL11, SELENBP1, SORBS2, TIMP2

Column: CTM2-12-e1084-s002.xlsx-Sheet1-Unnamed_113
Caption: obtained using a Keyence BZ‐X700 microscope (Keyence, Osaka, Japan). For antibody information, see Table **S1**  Supporting Information  Click here for additional data file
Genes (13): C22orf23, DPY19L2, EHF, EIF3F, FADS2, GUSB, HNRNPA1, NTF4, PTPRZ1, RPS19, RTN1, SLC25A5, THRA

Column: CTM2-12-e1084-s002.xlsx-Sheet1-Unnamed_114
Caption: obtained using a Keyence BZ‐X700 microscope (Keyence, Osaka, Japan). For antibody information, see Table **S1**  Supporting Information  Click here for additional data file
Genes (14): AJUBA, ATP6V1G1, BMP7, FAIM2, FSD2, GLYATL1, MSL3, PARVG, RAB11FIP1, RPSA, SNORC, TGFBR2, TMEM121, TMPRSS4

Column: CTM2-12-e1084-s002.xlsx-Sheet1-Unnamed_115
Caption: obtained using a Keyence BZ‐X700 microscope (Keyence, Osaka, Japan). For antibody information, see Table **S1**  Supporting Information  Click here for additional data file
Genes (14): ARL6IP1, ATP2C1, B3GAT1, C6orf52, ITGA10, ITGB4, PASK, RPL18A, SQSTM1, TGFA, THSD4, TMEM151A, UGT1A5, ZBED8L

Column: CTM2-12-e1084-s002.xlsx-Sheet1-Unnamed_116
Caption: obtained using a Keyence BZ‐X700 microscope (Keyence, Osaka, Japan). For antibody information, see Table **S1**  Supporting Information  Click here for additional data file
Genes (14): ADAMTSL5, BACH2, C7, FAM20A, HTR1D, KLF8, LGALS3, MT1E, PHLDA3, RND3, RPS27A, SERPINB5, STC2, TEX10

Column: CTM2-12-e1084-s002.xlsx-Sheet1-Unnamed_117
Caption: obtained using a Keyence BZ‐X700 microscope (Keyence, Osaka, Japan). For antibody information, see Table **S1**  Supporting Information  Click here for additional data file
Genes (13): AMOTL1, ANTXR2, ARSK, ATP1B3, C8orf76, CCND2, INKA2, NRIP3, RPL23A, TET2, TMEM204, UBC, VAMP8

Column: CTM2-12-e1084-s002.xlsx-Sheet1-Unnamed_118
Caption: obtained using a Keyence BZ‐X700 microscope (Keyence, Osaka, Japan). For antibody information, see Table **S1**  Supporting Information  Click here for additional data file
Genes (13): ATP8B4, C8orf82, CXCL8, FAM227B, FLNA, LCN2, MBOAT2, NECTIN4, SCUBE3, SLX4, SRSF3, TEAD1, TWIST2

Column: CTM2-12-e1084-s002.xlsx-Sheet1-Unnamed_119
Caption: obtained using a Keyence BZ‐X700 microscope (Keyence, Osaka, Japan). For antibody information, see Table **S1**  Supporting Information  Click here for additional data file
Genes (14): BSN, C9orf152, CKB, FAM53B, HSD17B11, JAG2, JUN, LYLDT1, LYVE1, PLEKHF1, SERPINB1, SLFN5, TCF7L2, TRNT1

Column: CTM2-12-e1084-s002.xlsx-Sheet1-Unnamed_120
Caption: obtained using a Keyence BZ‐X700 microscope (Keyence, Osaka, Japan). For antibody information, see Table **S1**  Supporting Information  Click here for additional data file
Genes (14): ANO5, C9orf72, CANX, FBXL18, GJA1, ID1, IGFBP7, LY6E, RAB27B, RAB3C, RPL29, SLC14A1, TCF3, TOB1

Column: CTM2-12-e1084-s002.xlsx-Sheet1-Unnamed_121
Caption: obtained using a Keyence BZ‐X700 microscope (Keyence, Osaka, Japan). For antibody information, see Table **S1**  Supporting Information  Click here for additional data file
Genes (14): CALML3, CAMK4, CLU, DERL3, FCGR2C, KCNK3, NT5M, RNF145, RPL39, SIT1, TCF20, TLR1, TMEM141, TMEM268

Column: CTM2-12-e1084-s002.xlsx-Sheet1-Unnamed_122
Caption: obtained using a Keyence BZ‐X700 microscope (Keyence, Osaka, Japan). For antibody information, see Table **S1**  Supporting Information  Click here for additional data file
Genes (14): CAB39L, CX3CL1, EDAR, EPPK1, FERMT3, GCC2, ITGB7, MDK, RPL10A, RPL28, SLC38A1, TCF15, TESPA1, TNFRSF25

Column: CTM2-12-e1084-s002.xlsx-Sheet1-Unnamed_123
Caption: obtained using a Keyence BZ‐X700 microscope (Keyence, Osaka, Japan). For antibody information, see Table **S1**  Supporting Information  Click here for additional data file
Genes (13): ARK2C, CABLES1, CACNA1H, CD55, FGD3, GLMP, LDLRAD4, PDIA3, PNPLA2, PRR11, PSG5, RPLP1, TCERG1

Column: CTM2-12-e1084-s002.xlsx-Sheet1-Unnamed_124
Caption: obtained using a Keyence BZ‐X700 microscope (Keyence, Osaka, Japan). For antibody information, see Table **S1**  Supporting Information  Click here for additional data file
Genes (14): CACNA1C, CEBPD, COLGALT1, FKBP1B, FTCD, GUCY1A1, LIPH, NAT1, NRG1, PRDX5, RPS9, TBX1, TGFB1, UBQLN2

Column: CTM2-12-e1084-s002.xlsx-Sheet1-Unnamed_125
Caption: obtained using a Keyence BZ‐X700 microscope (Keyence, Osaka, Japan). For antibody information, see Table **S1**  Supporting Information  Click here for additional data file
Genes (13): CAMK1D, CD2BP2, EIF3L, FLRT2, FYRD1, GADD45G, IFNE, MEST, MSMO1, PPIA, RPS7, S100A14, SCGB2A1

Column: CTM2-12-e1084-s002.xlsx-Sheet1-Unnamed_126
Caption: obtained using a Keyence BZ‐X700 microscope (Keyence, Osaka, Japan). For antibody information, see Table **S1**  Supporting Information  Click here for additional data file
Genes (14): BTF3, CAMSAP3, CNPY4, FMNL1, GJB6, IER2, MUC13, PLSCR3, RHOA, RPLP1, ST6GALNAC1, TBL1XR1, THSD7B, ZNF532

Column: CTM2-12-e1084-s002.xlsx-Sheet1-Unnamed_127
Caption: obtained using a Keyence BZ‐X700 microscope (Keyence, Osaka, Japan). For antibody information, see Table **S1**  Supporting Information  Click here for additional data file
Genes (14): CANT1, DPH5, FJX1, FNBP1L, FOXQ1, FRMD3, HLA-DQA2, PIP5K1B, RAMP1, RPL22, SOX9, SPC25, TBC1D2B, TNC

Column: CTM2-12-e1084-s002.xlsx-Sheet1-Unnamed_128
Caption: obtained using a Keyence BZ‐X700 microscope (Keyence, Osaka, Japan). For antibody information, see Table **S1**  Supporting Information  Click here for additional data file
Genes (13): CAPN6, DRAP1, EEF1A1, FOXK1, FST, KIF4A, PRXL2A, RAB11FIP1, STARD9, TAPBP, TMEM37, VMP1, ZNF75D

Column: CTM2-12-e1084-s002.xlsx-Sheet1-Unnamed_129
Caption: obtained using a Keyence BZ‐X700 microscope (Keyence, Osaka, Japan). For antibody information, see Table **S1**  Supporting Information  Click here for additional data file
Genes (14): BTG1, CEL, DNAH5, FAM110C, FBXL16, FSCN1, GLRX, GLUD1, ITGA1, KRT8, NAXD, PPP1CA, SNRK, TAOK3

Column: CTM2-12-e1084-s002.xlsx-Sheet1-Unnamed_130
Caption: obtained using a Keyence BZ‐X700 microscope (Keyence, Osaka, Japan). For antibody information, see Table **S1**  Supporting Information  Click here for additional data file
Genes (13): ACSM3, CBFA2T2, EPHA2, FSD2, GAPDH, GIMAP8, INSR, PNPLA6, RPS25, SMIM14, TAOK1, THBD, ZNF552

Column: CTM2-12-e1084-s002.xlsx-Sheet1-Unnamed_131
Caption: obtained using a Keyence BZ‐X700 microscope (Keyence, Osaka, Japan). For antibody information, see Table **S1**  Supporting Information  Click here for additional data file
Genes (14): BCAS1, CBL, E2F3, FNBP4, FOXE1, FYB2, FZD2, GPC1, IQGAP1, PKM, RPS24, TANC1, TCEAL2, ZFP36L2

Column: CTM2-12-e1084-s002.xlsx-Sheet1-Unnamed_132
Caption: obtained using a Keyence BZ‐X700 microscope (Keyence, Osaka, Japan). For antibody information, see Table **S1**  Supporting Information  Click here for additional data file
Genes (14): APCDD1L, ARHGAP6, CBX6, CCDC150, GAL3ST4, GREB1L, HSPA4L, HSPB7, ID1, MT-ND3, NASP, PRMT2, TACC1, TSPAN6

Column: CTM2-12-e1084-s002.xlsx-Sheet1-Unnamed_133
Caption: obtained using a Keyence BZ‐X700 microscope (Keyence, Osaka, Japan). For antibody information, see Table **S1**  Supporting Information  Click here for additional data file
Genes (14): ANPEP, ANXA1, CAMK2N2, CC2D2A, CXCL2, GALC, IGFBP4, ITGA6, LSP1, PFDN5, PLEKHG7, RPL12, SZRD1, ZNF418

Column: CTM2-12-e1084-s002.xlsx-Sheet1-Unnamed_134
Caption: obtained using a Keyence BZ‐X700 microscope (Keyence, Osaka, Japan). For antibody information, see Table **S1**  Supporting Information  Click here for additional data file
Genes (12): FLRT2, GALE, HCN2, HLA-A, HOMER2, IFI16, KLK11, KYAT1, MAP7D3, P4HA3, RHOC, SYT8

Column: CTM2-12-e1084-s002.xlsx-Sheet1-Unnamed_135
Caption: obtained using a Keyence BZ‐X700 microscope (Keyence, Osaka, Japan). For antibody information, see Table **S1**  Supporting Information  Click here for additional data file
Genes (14): BPIFB2, CA4, CCDC152, DDX21, DRC11, GALK2, GLUL, GMPR, IL27RA, MANEAL, PRSS22, RANBP1, SF1, SYNGR1

Column: CTM2-12-e1084-s002.xlsx-Sheet1-Unnamed_136
Caption: obtained using a Keyence BZ‐X700 microscope (Keyence, Osaka, Japan). For antibody information, see Table **S1**  Supporting Information  Click here for additional data file
Genes (11): ADD3, CCDC180, EWSR1, FOSL1, FYN, GALNT10, RACK1, SCHIP1, SNX16, SYMPK, UQCRQ

Column: CTM2-12-e1084-s002.xlsx-Sheet1-Unnamed_137
Caption: obtained using a Keyence BZ‐X700 microscope (Keyence, Osaka, Japan). For antibody information, see Table **S1**  Supporting Information  Click here for additional data file
Genes (14): ATP6V1G1, CAVIN2, CCDC22, CDC34, FABP3, GATA6, HSD17B11, MAD2L2, PLVAP, PXDN, RPS3, SRGN, SUN1, TM9SF3

Column: CTM2-12-e1084-s002.xlsx-Sheet1-Unnamed_138
Caption: obtained using a Keyence BZ‐X700 microscope (Keyence, Osaka, Japan). For antibody information, see Table **S1**  Supporting Information  Click here for additional data file
Genes (14): ABHD8, AJUBA, BMF, CCDC68, CCNA2, COX5A, CTC1, ENTPD5, GLB1L3, RPL37, RPS14, SLC16A1, STRA6, WSB1
